Paper: PMC11480214
Gene lists read by software from the paper's tables and supplementary files (Rummagene). Names were converted to human gene symbols, whatever the organism studied; row order is not kept.

Column: 12640_2024_Article_721.nxml-Table_1-Receptor_type
Genes (13): GRIA2, GRIA3, GRIA4, GRIK2, GRIK3, GRIK4, GRIK5, GRIN2A, GRIN2B, GRIN2D, GRIN3A, GRIN3B, SLC6A1

Column: 12640_2024_Article_721.nxml-Table_1-Subunit_name
Genes (16): GABBR2, GRIA1, GRIA2, GRIA3, GRIA4, GRIK1, GRIK2, GRIK3, GRIK4, GRIK5, GRIN1, GRIN2A, GRIN2B, GRIN2D, GRIN3A, SLC6A1
